Gene lists read by software from the paper's tables and supplementary files (Rummagene). Names were converted to human gene symbols, whatever the organism studied; row order is not kept.

Genes (20): SCGB1A1, CTHRC1, HS6ST2, WIF1, SOSTDC1, GPM6A, MMP12, TMEM100, CST1, SFTPC, AGER, GREM1, CLDN18, GKN2, SPINK1, COL11A1, COL10A1, FCN3, MMP1, TOX3
Column: fgene-12-727201.nxml--Names
Caption: the first 10 up-regulated genes and the first 10 down-regulated genes were shown in **Table 2**  The log2FC values of first 10 up-regulated genes and first 10 down-regulated genes with relatively large differencesCOL10A1COL11A1CST1CTHRC1GREM1HS6ST2MMP1MMP12SPINK1TOX3AGERCLDN18FCN3GKN2GPM6ATMEM100SCGB1A1SFTPCSOSTDC1WIF1

Paper: PMC8488197
